Paper: PMC13556069
Gene lists read by software from the paper's tables and supplementary files (Rummagene). Names were converted to human gene symbols, whatever the organism studied; row order is not kept.

Column: 12967_2026_8422_MOESM6_ESM.docx-0-Gene
Genes (10): ABCA1, ABCG1, ACTB, GRN, IL10, IL6, NR1H3, PPARG, SCARB1, TGFB1
